Source: Rummagene, which extracts columns of genes from supplementary tables. Genes are given as human symbols even where the study used another organism, and not in the table's order.

Genes (12): ALDOA G6PD GAPDH GPI HK2 LDHA PKM POU2F1 RPIA SLC2A4 TKT TPI1
Column: 41388_2021_2148_MOESM1_ESM.docx-0-Genes
Caption: of POU family members in the GEO datasets. As shown in Figs. 1A–D and **S1A–D**  Supplementary material

Paper: PMC8837540
